Paper: PMC9035893
Source: Rummagene, which extracts columns of genes from supplementary tables. Genes are given as human symbols even where the study used another organism, and not in the table's order.

Column: Table11.XLSX-Supplementary_Table_S11-Unnamed_1
Caption: Click here for additional data file
Genes (30): PSME2, PFDN6, ETFB, NSFL1C, BCAT2, EIF4A3, MYBPC1, DGCR8, MRPL27, PKM, HNRNPDL, MYBPC2, AAR2, EIF5A, HNRNPAB, NGDN, OXSM, DDX55, PEBP4, TPI1, NAXE, NDUFS3, SCNM1, NOP56, MRPL48, PSMA3, PFKM, PYGM, PSMD4, MRPS6
